Paper: PMC5145898
Gene lists read by software from the paper's tables and supplementary files (Rummagene). Names were converted to human gene symbols, whatever the organism studied; row order is not kept.

Column: fimmu-07-00578.nxml--Genes
Caption: (GAPDH) as a control (R&D Systems, Minneapolis, MN, USA). The sequences of primers for TLR**1**  Sequence of primers used to amplifyTLR1TLR2TLR3TLR4TLR5TLR6TLR7TLR8TLR9TLR10GAPDH
Genes (11): TLR9, TLR3, TLR4, TLR1, TLR2, TLR7, GAPDH, TLR6, TLR10, TLR8, TLR5
